Source: Rummagene, which extracts columns of genes from supplementary tables. Genes are given as human symbols even where the study used another organism, and not in the table's order.

Genes (49): KLHL6 IKZF1 IRAG2 SASH3 PTPN7 RCSD1 MAP4K1 CD53 ERRFI1 CD37 YAP1 SH3BP4 WAS NCKAP1L ARHGAP9 AMOTL2 TASL LAMB1 P2RY8 TNFRSF12A CD48 MET FLI1 PTPRF PIK3CG HCLS1 GNG12 TRAF3IP3 ARHGAP15 RHOH PRKCB SNX7 DOCK2 ITGAL RASSF5 TJP1 ASAP2 NCKAP1 ARHGAP30 RASAL3 RIN2 PPP1R16B ELMO1 CORO1A PPIC DOCK8 TOM1L1 GMFG CTTN
Column: pcbi.1006864.s002.xlsx-Suppl_Table_1-Genes
Caption: these significantly correlated pairs, 26 genes were correlated with over 250 compounds (Fig 1B, **S1 Table**)  Genes that are significantly correlated with more than half of the compounds.(XLSX)  Click here for additional data file

Paper: PMC6443184
